Paper: PMC4987942
Source: Rummagene, which extracts columns of genes from supplementary tables. Genes are given as human symbols even where the study used another organism, and not in the table's order.

Column: supp_gkw410_nar-00692-web-b-2016-File005.docx-0-Ensembl_Gene_ID
Caption: SUPPLEMENTARY DATA
Genes (85): MATR3, FXR1, CPEB2, HNRNPCL1, A1CF, MBNL1, SRSF7, SRSF10, ELAVL1, PCBP1, CELF4, HNRNPK, PPRC1, SRSF5, HNRNPLL, TIA1, DAZAP1, G3BP2, HNRNPA2B1, SAMD4A, FUS, RBM5, SFPQ, RBM42, ENOX1, RBM41, ZNF638, TRA2B, RBM45, RBM28, HNRNPA1, SRSF1, PTBP1, PABPC1, CELF6, HNRNPC, KHDRBS2, HNRNPH2, ZC3H14, FMR1, HNRNPL, KHDRBS1, ZC3H10, PABPN1, QKI, ZCRB1, NOVA1, TARDBP, ESRP2, IGF2BP3, CPEB4, KHDRBS3, FXR2, U2AF2, SRSF9, RBM46, RBM47, RBMS1, RBM3, SRSF2, TUT1, RBFOX1, YBX2, RBM24, MSI1, IGF2BP2, CNOT4, LIN28A, YBX1, PABPC5, CELF5, SNRPA, RALY, PCBP2, RBMS3, ANKHD1, SART3, PABPC4, SNRNP70, RBM6, SRSF6, SRSF3, PABPC3, ESRP1, RBM4

Column: supp_gkw410_nar-00692-web-b-2016-File005.docx-0-RBP
Caption: SUPPLEMENTARY DATA
Genes (84): SNRPA, FXR2, RBFOX1, A1CF, KHDRBS3, HNRNPA1, ENOX1, SART3, SRSF10, RBM24, ANKHD1, PABPC5, SRSF1, RBM4, MATR3, TARDBP, DAZAP1, PABPN1, TIA1, TUT1, SFPQ, HNRNPH2, ZC3H10, ZNF638, KHDRBS2, RBMS1, FMR1, SRSF9, CELF5, G3BP2, RBM47, PTBP1, CELF6, RBM45, CNOT4, KHDRBS1, QKI, PABPC1, ZC3H14, RBM38, HNRNPCL1, HNRNPK, HNRNPC, RBM41, MSI1, RBM46, CELF4, SRSF2, RBM6, FXR1, SNRNP70, YBX2, RBM3, LIN28A, HNRNPA2B1, ZCRB1, FUS, PCBP3, ESRP1, SAMD4A, RBM28, U2AF2, PCBP2, YBX1, RBM42, PABPC3, RALY, IGF2BP3, RBM8A, MBNL1, RBM5, SRSF7, CPEB2, NOVA1, RBMS3, PABPC4, CPEB4, PPRC1, ESRP2, PCBP1, HNRNPL, HNRNPLL, HNRNPA1L2, IGF2BP2
